Paper: PMC13521099
Gene lists read by software from the paper's tables and supplementary files (Rummagene). Names were converted to human gene symbols, whatever the organism studied; row order is not kept.

Column: mmc1.pdf-0-Gene_id; mmc1.pdf-0-Gene_name
Genes (49): ALDH1A3 ALDH3B1 ANKRD40 CEMIP CHTOP CLDN4 COL18A1 COL6A1 COL6A2 CTSD DBP ELF3 ENC1 EPPK1 FGFBP1 GPRC5C GRAMD1A GRB7 GRIN2B HLA-B HLA-C HMGA2 HMOX1 HSPG2 ICAM5 ITGA3 ITGB4 KRT13 LIF NFKB2 NOTCH3 NR1D1 OSGIN1 PCSK9 PER1 PPP1R13L PPP1R26 PRR36 PRSS8 RARG RHOBTB3 RIN1 RPS4Y1 SCG2 SCNN1A SEMA4B SEZ6L2 TJP3 TPBG
